Paper: PMC7198905
Source: Rummagene, which extracts columns of genes from supplementary tables. Genes are given as human symbols even where the study used another organism, and not in the table's order.

Column: Table_7.XLSX-WGCNA-Supplementary_Table_7_The_gene_list_of_four_clinically_significant_modules_PCGs_protein-coding_genes
Caption: analysis (Figure 4C). The list of PCGs for clinically significant modules was shown in **Supplementary Table 7**  Click here for additional data file
Genes (392): GPI, PLAC8, RALBP1, ALDH7A1, TSKU, EIF4A2, HIP1, PTPRD, AKR1C1, EPRS1, SMO, SOST, SMARCD2, BAMBI, ZDHHC11B, BLMH, ANKRD12, SELENOI, CEP192, SSBP3, GSPT1, MRPS35, RDX, EPHX1, GPSM2, ACSS1, CMAS, TSPAN13, CBX2, TPI1, MAP1B, MIEN1, MT-CO1, SORBS3, BTBD2, RBM38, PGAP6, ASPSCR1, GSTA1, A4GALT, PTGR1, NDC80, CYP4F3, CHMP1B, LMO4, MT-ND4, G6PD, GDF15, ETV4, MAP2, ST3GAL1, ABCC3, AEBP2, WBP11, SLCO3A1, TKT, KIAA1549L, NDUFS1, CES1, NIPSNAP1, RHBDD2, SLC4A11, RAB3B, PSMG2, SMCHD1, TMTC1, USP14, ISYNA1, TALDO1, SCD5, NUP155, CLDND1, PANX2, SIPA1L2, MOXD1, MGP, RBP1, WLS, ALDH3A1, RAB31, MANSC1, CKB, TXLNA, PREB, XPR1, RBBP7, YBX3, NOTUM, SCNN1A, RHOBTB3, GDI1, IDH1, B4GALT4, GDA, ST6GALNAC2, TSPAN7, GOLT1B, ZDHHC9, CAMK1D, COL4A6, LUZP1, CARD10, SLC66A2, HK1, EPCAM, CD9, C6orf15, PRDX1, PGD, NOTCH3, ORMDL3, SGPL1, SPP1, NARS1, DUSP16, KRT8, CAVIN2, MAFG, AKR1B1, MSH6, PCDH19, CST1, SMARCA5, NAMPT, TPD52L1, GGH, SLC12A2, NTRK2, UQCRC2, PGRMC1, PHB2, UCHL1, AFAP1L2, ATP13A5, GRB10, C2CD5, WNK1, SMARCB1, ABCC1, ATP2B1, KRAS, THOC1, PAM, PSAT1, STARD7, TBL1X, SEH1L, SEMA6A, SSB, GSTM3, EFS, HDAC2, TBC1D4, SLC6A6, YES1, GAPDH, SC5D, PPP4R1, NHERF1, CERK, MGAT5, RERE, FBN2, ATRN, UGDH, MEST, TWSG1, ME1, GNAS, NOP2, PGAP3, ALDH1A1, ACKR3, GADD45A, STRAP, SPCS3, TUSC3, CAMK2N1, RIT1, KRT18, TFAP2A, SLC7A11, AKR1C2, APCDD1, CYP4F11, WNT5A, CTSB, NFE2L2, NQO1, STMP1, BMP7, KCNE3, TDP2, TXNRD1, TNPO1, ID3, MGST1, NKD1, GPNMB, ADH7, PTPN2, SERPINI1, MLEC, DEFA5, SLC1A5, KCTD1, LAMA1, SMOC2, FAM20B, MDGA1, CPXM2, STK38L, MRPL51, TYMS, TRIM16, OLFM1, IGFBP2, GSN, ATP1B1, FZD10, ETNK1, TGIF1, TCEA3, FGFR1, SDK1, ATN1, HSPA2, POR, GNA13, AFG3L2, RAB18, DEFA6, LGALS3, GPT2, PCK2, S100A4, SLC1A4, GPC3, MYL12B, COPS7A, LRATD1, MYH11, PLCH2, EMP2, PXN, LDHB, SOX2, PLPP2, PYCR2, TSPAN9, AKR1C3, PCSK9, COL4A5, GSTA4, STARD3, SREBF1, SERPINF1, SPIRE1, FTL, PKN1, NCAPD2, EPHB6, FKBP4, MKRN1, PTP4A2, PADI3, FGFBP2, GSDMA, LPCAT4, CYP26A1, RNMT, PC, SLC25A36, MFHAS1, MYH14, KLHL24, MDH1, PTGDS, PRKX, ENOSF1, TM7SF3, MTHFD2, SRSF4, ERC1, CPLX2, ENTPD3, MLF2, MEGF9, SCN9A, OSGIN1, GPCPD1, NFKB1, TPPP, ABHD2, PTDSS1, MTCL1, ALOX15, CDK5RAP2, LANCL1, CHD4, WIF1, TP53I3, BMP4, PPP1R10, TMC4, PSMD3, WDR43, UBE2H, RASSF9, IMPA2, EEIG1, VDR, DIP2B, USP5, KDM5A, HOMER2, ADGRL2, PLEKHA5, SLC6A8, PSMD11, GSTM4, AK4, ADAM23, GPX2, MT-CYB, M6PR, RAB6A, ITPKB, KDM3A, SMS, RASIP1, ITM2C, PHGDH, GABARAPL1, ADIPOR2, PEX5, STC2, CYP2S1, RPA1, RGMA, SSRP1, TUBB2B, ANXA4, MYL12A, DIPK2A, WNK2, FZD7, EHBP1, G0S2, KRT19, IRAK1, PARD3, VAPA, GCLC, GSTM1, FADS1, CBR1, FOXE1, GPBP1L1, FADS2, NDUFA9, MYH7B, GSR, GRB7, FTH1, RAB12, PIR, LRPPRC, AKR1B10, TSPAN18, TRAF7, SEL1L3, ABHD4, HNRNPU, LFNG, SUSD4, DMTN, CHGB, RAB6B, NDRG4, GCLM, UGT1A7, LTBR, ALDH3A2, EMG1, TNFRSF1A, GSTM2, PEG10, ZBTB7C, DNM1L, CXCL14, ASPH

Column: fgene-11-00413.nxml--Pearson_correlation_analysis
Caption: co-expressed with KLHL7-DT. And seven PCGs were screened as potential target PCGs for KLHL7-DT (**Table 3**)  The potential target PCGs of six lncRNAs, including Pearson correlation analysis between six lncRNAs and PCGs, differential expression of PCGs (LSCC compared with normal samples), and Kaplan–Meier survival analysis (log-rank method) of PCGsPCGsAKR1B1ALDH3A1ATP2B1FADS1FADS2FBN2FTLGPNMBGSTA1KIAA1549LMANSC1MYH14NDRG4NDUFS1PGDRGMASEL1L3SLC1A4SLC25A36SLC7A11SOSTSPP1STC2ATP13A5COL4A5COL4A6CXCL14IGFBP2ISYNA1ITM2CMTCL1NDC80PADI3RAB3BSCD5SERPINI1TSPAN9TYMSSCNN1ANOTUMMESTSMSZBTB7CGPT2LGALS3TCEA3
Genes (46): SERPINI1, RGMA, GPNMB, MANSC1, SCNN1A, ISYNA1, ALDH3A1, COL4A6, COL4A5, SPP1, MTCL1, NOTUM, AKR1B1, KIAA1549L, GPT2, MYH14, FTL, NDUFS1, FADS1, SEL1L3, SLC25A36, SLC1A4, GSTA1, RAB3B, NDRG4, CXCL14, MEST, ATP13A5, ZBTB7C, FBN2, SMS, ATP2B1, ITM2C, LGALS3, STC2, IGFBP2, TSPAN9, SOST, SCD5, FADS2, TYMS, NDC80, PGD, PADI3, TCEA3, SLC7A11
